Paper: PMC12289737 (part 1 of 2)
Gene lists read by software from the paper's tables and supplementary files (Rummagene). Names were converted to human gene symbols, whatever the organism studied; row order is not kept.

Column: 12035_2025_4900_MOESM1_ESM.xlsx-Neuronal_Markers-Neuronal_Markers
Genes (259): AAK1, ABLIM3, ACHE, ACTL6B, ADCY1, ADCY7, ADD2, ARK2C, ARPP21, ASPH, ATP1A3, ATP2B3, BCL11A, BCL11B, BHLHE22, C1QTNF4, CACNA1B, CACNA2D3, CALB1, CALB2, CALCA, CALN1, CALY, CAMK2B, CAMK4, CAMKV, CAMTA1, CBLN1, CBLN4, CCBE1, CCK, CCKBR, CCL27, CD24, CDC42, CDH8, CDH9, CDHR1, CDK5R1, CDKL2, CELF4, CELF5, CELF6, CERS6, CHGB, CLSTN2, CLSTN3, CNKSR2, CNTNAP4, COL19A1, CORO1A, CPLX1, CPNE4, CRH, CRMP1, CX3CL1, CXADR, CXCL12, CYB561, CYP4X1, DDN, DGKG, DIRAS2, DLX1, DOC2A, DPP10, DYNC1I1, EFNA3, EGR3, ELAVL2, ELAVL4, ENC1, ENO2, EPHA3, EPHA7, ERC2, FABP3, FBXO7, FGF9, FHOD3, FKBP1B, FOXP1, FXYD7, GABPB2, GABRA1, GABRA5, GABRB3, GABRG2, GAD1, GAP43, GDA, GFRA2, GJA9, GLRA2, GNG2, GPR12, GPR22, GPR6, GPR88, GRB10, GRIN1, GRM7, GRP, HECW1, HPCA, HPCAL4, HS3ST2, HS3ST5, HS6ST2, HTR1B, HTR2C, ICA1L, ICAM5, ISL1, ITPKA, KALRN, KCNA4, KCNAB1, KCNC2, KCNF1, KCNIP4, KCNQ2, KCNQ5, KCNS2, KCNV1, L1CAM, LDB2, LGI2, LIN7B, LMO3, LMO7, LPL, LY6H, MAL2, MATK, MCTP1, MEF2C, MPPED1, MYO5B, MYT1L, NAP1L2, NAPB, NECAB1, NEFL, NEFM, NELL1, NETO1, NEUROD1, NEUROD6, NPAS4, NPR3, NPTX1, NPTXR, NRG3, NRGN, NRIP3, NRXN3, NSG2, NTF3, NTNG1, NTS, NXPH2, OLFM1, OLFM3, PACSIN1, PAK6, PCDHA1, PCDHA11, PCDHA4, PCP4, PCSK2, PDE10A, PFKP, PGM2L1, PLCXD3, PNMA2, PPFIA2, PRDM8, PRKAR1B, PRMT8, PTPRK, RAB15, RAB3C, RAMP3, RASGEF1A, RASGRF1, RASL10A, RASSF5, RBFOX1, RELN, RGS4, RHOV, RSPO2, RUNX1T1, RYR2, SATB2, SCG2, SCN1A, SCN2A, SCN2B, SCN3A, SCN3B, SEMA3A, SEMA3C, SEPTIN6, SERPINI1, SERTAD4, SLA, SLC10A4, SLC12A5, SLC17A6, SLC2A3, SLC32A1, SLC4A10, SLC6A15, SLC6A17, SLC6A7, SLC7A14, SLC7A8, SLC8A1, SLCO5A1, SNAP25, SNCA, SNRPN, SOSTDC1, SPOCK1, SST, SSTR2, ST8SIA2, ST8SIA4, STMN2, STX1A, SULT4A1, SV2B, SYN2, SYNGR3, SYNPR, SYP, SYT1, SYT16, SYT4, TAC1, TBR1, TENM2, TMEM130, TMOD3, TMSB10, TRANK1, TRHDE, TRHR, TTC9, TTR, TUBB3, UNC13A, UNC5D, VGF, VIP, VSNL1, VSTM2A

Column: 12035_2025_4900_MOESM1_ESM.xlsx-Astrocyte_markers-Astrocyte_markers
Genes (154): ABCD2, ACOT11, ACSBG1, ACSL6, ACSS1, ADHFE1, ADORA2B, AGT, AIFM3, ALDH1A1, ALDH1L1, ALDOC, AMOT, AOX1, APOE, AQP4, ASPH, ATP1A2, AXL, BAALC, BMPR1B, CBR3, CBS, CCDC80, CD38, CEBPD, CHRDL1, CLDN10, CLU, CROT, CTH, CYBRD1, CYP7B1, DAPP1, DDAH1, DIO2, DMP1, EGFL6, EGFR, ELOVL2, EMP2, EMX2, ENTPD2, EPHX2, ETNPPL, EVA1A, EZR, F3, FBXO2, FGFBP3, FGFR3, FJX1, FKBP10, FMO1, FOLH1, FXYD1, FZD2, GDPD2, GFAP, GJA1, GJB6, GLDC, GLI3, GLIS3, GRIN2C, GRM3, GSTM1, HAPLN1, HES5, HSD11B1, HTRA1, ID3, ID4, IGDCC4, IGSF1, IL33, ITGB5, KCNE5, KLF15, LCAT, LGI4, LONRF3, LRIG1, LXN, MAMDC2, MERTK, MFGE8, MGST1, MLC1, MMP14, MYOC, MYOM3, NAPRT, NHERF1, NR2E1, NRARP, NTSR2, OAF, P4HA3, PAPSS2, PAX6, PBXIP1, PDK4, PDLIM4, PDPN, PHKG1, PLA2G3, PLA2G7, PLCD4, PPP1R3C, PPP1R3D, PPP1R3G, PRDM16, PRKD1, PRODH, RBPMS2, RFX4, RGS20, RSPO1, SCARA3, SDC4, SELENBP1, SERPINF1, SLC13A3, SLC13A5, SLC14A1, SLC15A2, SLC1A2, SLC1A3, SLC1A4, SLC25A18, SLC27A1, SLC30A10, SLC39A12, SLC4A4, SLC7A10, SLC7A2, SMO, SOAT1, SOX9, STK17B, SULT1A1, THBS4, THRSP, TLCD1, TLR3, TMEM47, TMEM51, TNC, TNFAIP8, TNFRSF19, TRIM9, TTPA, VCAM1

Column: 12035_2025_4900_MOESM1_ESM.xlsx-Type_1_Microglial_markers-Type_1_Microglial_markers
Genes (127): A2M, ABCC4, ADORA3, AIF1, ALOX5AP, APOC1, APOC2, ARHGDIB, ATRAID, B2M, BCL2A1, BLNK, BNIP2, C1QA, C1QB, C3AR1, CAPG, CASP1, CCR1, CD14, CD163, CD300A, CD53, CD74, CPVL, CREG1, CSF1R, CTSS, CX3CR1, CYBA, CYFIP1, DCXR, DSE, ELF4, EMP3, EVI2B, FCER1G, FCGBP, FCGR1A, FCGR2A, FCGR3B, FPR1, FYB1, GPX1, GRN, GYPC, HCK, HCLS1, HK2, HLA-A, HLA-B, HLA-C, HLA-DMA, HLA-DMB, HLA-DPA1, HLA-DPB1, HLA-DRA, HLA-DRB1, HLA-E, HLA-F, HLA-G, HMOX1, IFI30, INPP5D, IRF8, ITGB2, LAIR1, LAP3, LAPTM5, LCP1, LHFPL2, LPAR6, LST1, LY86, LY96, LYN, LYVE1, MAN2B1, MFSD1, MNDA, MS4A4A, MS4A6A, MYO1F, NMI, OLFML3, OLR1, PFN1, PLAC8, PRDX4, PTGS1, PTPRC, RAC2, RGS10, RHBDF2, RNASE2, RNASET2, RTRAF, S100A11, S100A6, S100A8, S100A9, SAMSN1, SCIN, SELPLG, SERPINA1, SERPINB1, SLA, SLC2A5, SLC7A7, SLCO2B1, SQOR, ST6GAL1, STAB1, TGFB1, TGFBI, TGFBR2, TLR7, TPT1, TRIM22, TSPO, TYROBP, UCP2, VAMP8, VSIG4, WAS, YBX1, ZMYND10

Column: 12035_2025_4900_MOESM1_ESM.xlsx-Type_2_Microglial_markers-Type_2_Microglial_markers
Genes (123): ACTA2, ADAMTS1, ADM, ANGPT2, ANGPTL4, ANXA1, ANXA2, APOLD1, BAG3, BCL6, BTG2, C1R, C1S, C5AR1, CCL2, CCN1, CD44, CD93, CDH5, CDKN1A, CEBPB, CEBPD, CFH, CHI3L1, CHSY1, CLDN5, CLEC2B, CLIC1, COL4A1, COL4A2, COLEC12, CP, CRISPLD2, CSPG4, CXCL2, CYP1B1, DCN, DDR2, DEPP1, DNAJB1, DUSP1, ECM2, EMP1, ENG, EPAS1, FLNA, FN1, FOS, GADD45A, GADD45B, GBP1, GEM, GJA4, HILPDA, HSPA1A, HSPA1B, HSPB1, ICAM1, ICAM2, ID1, ID3, IFI16, IFITM1, IFITM2, IFITM3, IGFBP4, IL1R1, IL33R, ITPR3, JUNB, KLF4, LGALS3, LRRC32, MAFF, MCL1, MGP, MTHFD2, MYH11, MYOF, NFIL3, NIBAN1, PDLIM1, PECAM1, PFKFB3, PLA1A, PLIN2, PLN, PLP2, PLSCR1, PODXL, PXDC1, RBPMS, RGS1, RHOB, RNASE4, S100A10, SAT1, SERPINA3, SERPING1, SHC1, SLC39A14, SLCO4A1, SMAD6, SMTN, SRGN, TAGLN, TAGLN2, TAP1, TGM2, TIMP1, TIPARP, TM4SF1, TNFRSF10B, TNFRSF1A, TNFRSF1B, TPM2, TUBB6, VCAM1, VIM, VWF, YBX3, ZFP36, ZFP36L2

Column: 12035_2025_4900_MOESM1_ESM.xlsx-Oligodendrocyte_markers-Oligodendrocyte_markers
Genes (100): ADAMTS4, ADSS1, ANLN, ARPC1B, ARSG, ASPA, BACE2, BCAS1, BFSP2, BMF, BMP4, CDK18, CEMIP2, CHN2, CILK1, CLDN11, CLDN14, CNP, CNTN1, CPM, CPOX, CYP27A1, DCT, DDC, DOCK10, ELL2, ELOVL1, ELOVL7, EML1, ENPP6, ERBB3, EVI2A, FA2H, GAL3ST1, GALNT6, GJB1, GJC2, GJE1, GLTP, GPR17, GPR37, GPR62, GRIK5, GSN, HAPLN2, HHIP, IL1RAP, IL23A, ILF2, JOSD2, KCNA1, KNDC1, LGI3, LIMS2, MAG, MAL, MAP6D1, MATN1, MBP, MOBP, MOG, MYO1D, NFASC, NKX6-2, OPALIN, OTUD7B, PDLIM2, PHLDB1, PLA2G4A, PLEKHH1, PLLP, PLP1, PLPP2, PLXNB3, PPP1R14A, PPP1R16B, PRKCQ, RAP1A, RFFL, RHOG, RNF122, S1PR5, SEMA3D, SFT2D1, SGK2, SLC12A2, SLC44A1, SLC45A3, SOX10, SRPK3, ST18, TMEFF2, TMEM141, TMEM163, TMEM182, TMEM63A, TNNI1, TRIM59, TSPAN2, UNC5B

Column: 12035_2025_4900_MOESM1_ESM.xlsx-asdM12-asdM12
Genes (420): AARS1, AARSD1, ABCA5, ABCB9, ABCF2, ABCF3, ABCG4, ABHD14A, ABLIM2, ABTB1, ACHE, ACOT7, ACRV1, ACTL6B, ACTR1B, ADARB1, ADCY1, ADPRHL1, AFTPH, AHI1, ALS2, ANKRD29, ANKRD34A, ANXA6, AP2A1, AP2A2, AP2M1, AP2S1, AP3B2, APBA2, APBB3, ARHGEF11, ASB13, ASNS, ATG16L1, ATL1, ATP13A2, ATP1A1, ATP2B2, ATP2B3, ATP6V0A1, ATP6V1B2, ATP6V1E1, ATPAF1, B4GALT6, BAIAP2, BBS7, BCL7B, BSCL2, BTRC, C11orf87, C12orf43, C2CD2L, C6orf136, CABLES2, CABP1, CACNA2D2, CACNA2D3, CACNB1, CACNG2, CADPS, CADPS2, CALY, CAMK1D, CAMK1G, CAMK2B, CAMK2G, CAMKV, CAMSAP3, CAND2, CAP2, CAPRIN2, CCDC184, CCKBR, CD99L2, CDH12, CDH18, CDH22, CDK5, CDK5R2, CDR2, CELSR2, CEND1, CEP170B, CERS6, CFAP91, CHGA, CHRM1, CHSY3, CKMT1A, CKMT1B, CLCN6, CLIP3, CLSTN1, CNTNAP1, CNTNAP2, COPG1, CORO2A, CPLX1, CPNE4, CPNE5, CS, CUL3, CYB561, CYP2E1, CYP4X1, DCAF4, DCTN1, DDX24, DEPDC5, DHDDS, DHPS, DIRAS1, DLG3, DLGAP2, DLK2, DNAI7, DNAJC27, DNM1, DOC2A, DOP1A, DPP10, DPP6, DYNLT5, EEF1A2, ELAPOR1, ELAVL4, ELOVL4, EMC1, ENO2, ENTPD6, EPB41L1, EPGN, EPHB6, EPM2AIP1, ERLEC1, ESRRG, ETNK2, F12, F8A1, FAM133A, FAM174B, FAM241B, FAM81A, FARSA, FBXL15, FBXO33, FBXW7, FGF9, FHL2, FIBP, FIG4, FLRT3, FOCAD, FRMPD4, GABRD, GABRG2, GAL3ST3, GALNT17, GALNT9, GDAP1L1, GFRA2, GGA3, GLCE, GLS, GLS2, GOT2, GPI, GPR162, GPS2, GRM8, GRSF1, HAPLN4, HERC1, HK1, HMG20A, HPS6, HSPA12A, ICA1, IDH3A, IDH3G, IFT122, IGFBP6, INA, INPP4B, INPP5J, INTS11, INTS5, IPCEF1, IQSEC1, ITPR1, JADE1, KALRN, KCNIP4, KCNS2, KIAA0232, KIAA0513, KIF17, KIFAP3, KLC1, KLC2, KLHDC3, KRT222, LCMT1, LDB2, LGALS8, LMO7, LNX1, LPCAT4, LRFN2, LRFN5, LRRC20, LRRC49, LRRN4CL, LZTFL1, MADD, MAGEE1, MAP1S, MAP2K5, MAP3K9, MAPK1, MAPK13, MAPK8IP2, MARK1, MCF2, MCM4, ME3, MEN1, MICAL2, MKX, MLIP, MPHOSPH8, MPP1, MRPS2, MTMR7, MYCBP2, MYOZ3, MYPOP, NAPB, NCALD, NCKIPSD, NDEL1, NDFIP1, NDRG4, NECAB3, NEFH, NEURL4, NFYC, NGEF, NKRF, NMNAT2, NOMO1, NOS2, NPM2, NPTN, NPTX1, NSF, NUAK1, NUDCD3, OBI1, OGDHL, ORC5, OSBPL10, OSBPL3, OTUB1, OXR1, PAK1, PAK3, PAM, PANK4, PCSK1, PDS5B, PELI3, PEX14, PFKP, PGBD5, PHKG2, PI4KA, PIN1, PISD, PKM, PKNOX2, PLCL2, PLPP7, PNKD, PNMA6A, POMGNT2, POPDC3, PPL, PPME1, PPP1R3F, PPP1R7, PPP2R5D, PRDM2, PREP, PRKAG2, PRKCE, PRPF19, PRRT3, PRSS3, PSMD2, PTH2R, PTPN3, PTPRN, PTPRT, PWWP2B, RAB11FIP5, RAB15, RAB37, RAB40C, RAB6B, RAB9B, RAI1, RALGPS1, RBFOX1, RCAN2, REEP1, RELL2, RETREG2, RGS7, RHBDD2, RNF123, RNF26, RNF41, RNMT, RPRML, RRP12, RTL10, RTN2, RUNDC1, SAE1, SCAMP5, SCG5, SCN1B, SCN4B, SEMA3A, SEMA4F, SERTAD4, SH3GL2, SHROOM2, SLC12A5, SLC16A14, SLC17A7, SLC22A17, SLC25A12, SLC29A1, SLC33A2, SLC38A1, SLC39A10, SLC39A3, SLC66A2, SLC6A15, SLC6A17, SLC9A6, SLITRK3, SLITRK4, SLITRK5, SMAP2, SNAP47, SNAP91, SNCB, SPRYD3, SRA1, SRGAP3, SRPRA, SSBP3, SSX2IP, ST3GAL6, STAC2, STAMBPL1, STAT4, STAU2, STEAP2, STRBP, STX1A, STX3, STXBP1, SUGP1, SULT4A1, SV2A, SV2B, SYNDIG1, SYNGR1, SYP, TAGLN3, TBC1D25, TERF2, TESC, THEMIS, THOC5, THY1, TMEM130, TMEM169, TMEM268, TMEM59L, TOX2, TPRG1L, TRAPPC14, TRAPPC9, TRIM3, TRO, TSPYL2, TUBG1, TWF2, UBE2O, UBL4A, UNC13A, USP11, USP5, VAMP1, VAMP2, VDAC3, VPS33B, VSNL1, WDR54, YARS1, ZBTB24, ZNF25, ZNF365, ZNF385B

Column: 12035_2025_4900_MOESM1_ESM.xlsx-asdM16-asdM16
Genes (367): ABCA1, ACAA2, ACKR3, ACOX1, ACOX2, ACSL5, ACTL6A, ADAMTS1, ADD3, ADGRG1, ADIRF, ADORA2B, AGT, AHNAK, AK2, AK4, AKR1C3, ALDH1L1, ALDH4A1, ALDH9A1, ANGPTL4, ANO6, ANOS1, ANTXR1, ANXA2, ANXA5, APOE, APOL3, APPL2, AQP4, ARHGEF6, ASAP3, ASCC2, ATP1B2, ATP6V0E1, AXL, B2M, BAG3, BBOX1, BCCIP, BGN, BNIP2, BST2, BTG1, C1QTNF1, C1orf162, CACHD1, CALR, CARHSP1, CAT, CAV1, CCDC50, CCNG1, CCNK, CD14, CD151, CD68, CD81, CD99, CDC42EP4, CDH5, CDK2AP2, CDK4, CDKN1A, CEBPB, CEBPD, CFLAR, CHPT1, CHST3, CHSY1, CIB1, CLDN5, CLIC1, CMTM3, CNIH4, CNN3, COL4A1, COMT, CPNE3, CPT2, CSRP2, CTDSP2, CTSH, CXCL16, CYB5B, CYBRD1, CYP4F11, DBI, DCAF12, DDAH2, DDIT4, DECR1, DEPP1, DHRS3, DSE, DTNA, DYNLT1, ECI2, EDNRB, EFNA1, EHD4, ELF1, EMP1, EMP3, EMX2, ENTREP1, EPAS1, EPHX1, EXOG, FAM107A, FAM111A, FAM89A, FBXO8, FCGRT, FERMT2, FGF2, FGFRL1, FGR, FSTL1, FTL, FXYD5, FYN, GATAD2A, GBP2, GFAP, GJA1, GLIS3, GNA12, GNA13, GNAI2, GNAI3, GNG5, GNS, GPR137B, GPT2, GRAMD2B, GSTP1, H1-2, H2AC20, H2AJ, HADHB, HDAC1, HEBP2, HEY2, HIBADH, HLA-A, HLA-E, HMG20B, HSCB, HSDL2, HSPB1, HYPK, ICAM2, IDH1, IFI35, IFITM1, IFITM2, IFITM3, IGF2BP2, IGFBP7, IL10RB, IL17RB, IL18BP, IRF9, ITGA6, ITGAV, ITGB1, ITGB5, ITPKB, JAM2, KANK1, KLF15, LAMB2, LAP3, LEPROT, LGALS3, LIX1, LPP, LRIG1, LRP10, LRP4, LRRC32, LY96, LYN, MAPKAPK3, MAPRE1, MCL1, MERTK, MGST1, MOB3C, MSI2, MSN, MSRB1, MT1A, MT1M, MT1X, MVP, MYH9, MYL12A, NECAP2, NEK6, NES, NFE2L2, NFIA, NFKB1, NFKBIZ, NHERF1, NIBAN2, NINJ1, NPC2, NQO1, NRAS, NTRK2, NXT1, OAF, PALLD, PARP14, PARP4, PDK4, PHF11, PIEZO1, PIR, PITPNC1, PLAAT4, PLCD1, PLIN2, PLOD2, PLSCR4, PLTP, PNP, PODXL, PON2, PPFIA1, PPP1R14B, PRCP, PRDX1, PRDX6, PSAT1, PSMB8, PSME1, PTBP1, PTPN12, PTTG1IP, RAB29, RAB31, RAB34, RAB3IL1, RAB5C, RAP1B, RDH10, RFXANK, RHBDF2, RHOBTB3, RHOC, RHPN2, RIN2, RNF114, ROM1, RPL14, RPL18, RPLP1, RPN2, RPS15A, RPS19, RPS2, RPS27, RPS6, RRAS, RUFY3, S100A10, S100A16, S100A8, S1PR1, SAP30L, SAR1B, SASH1, SAT1, SBF2, SCARA3, SCRG1, SDF2L1, SEC11A, SEC61A1, SELENON, SEMA4B, SERF2, SERP1, SERPINA3, SERPINB6, SERPING1, SHC1, SHMT2, SIPA1, SLC15A3, SLC16A3, SLC39A1, SLC39A12, SLC3A2, SLC44A2, SLC7A2, SNAP23, SNRPG, SOD2, SORBS3, SOX2, SOX9, SP110, SRGN, STAT3, STK3, STOM, STOX1, SUCLG2, SZRD1, TAF10, TAGLN2, TAP1, TBL1X, TDP1, TEAD2, TGFBR2, TGFBR3, TGM2, TIMP1, TIPARP, TLN1, TM4SF1, TMBIM1, TMEM150A, TMEM179B, TMEM216, TMEM51, TMT1A, TMX1, TNFRSF1A, TP53BP2, TPP1, TRAF3IP2, TRIM47, TRIOBP, TRIP6, TSEN34, TSPO, TTC38, TUBB2B, TYMP, UBE2L6, UBXN2A, USP3, VAMP5, VAMP8, VANGL2, VIM, WASF2, WLS, XAF1, XPR1, YAP1, YBX1, YBX3, YES1, ZC3HAV1, ZFHX3, ZFP36, ZFP36L1, ZIC2, ZNF423

Column: 12035_2025_4900_MOESM1_ESM.xlsx-Postsynaptic_density_PSD-Postsynaptic_density_PSD
Genes (1048): AAK1, ABCB1, ABCB8, ABCD3, ABHD14B, ABI1, ABLIM1, ABLIM2, ACACA, ACAN, ACAT1, ACLY, ACO2, ACSBG1, ACSL6, ACTL6B, ACTN1, ACTN2, ACTN4, ACTR1A, ACTR2, ACTR3, ACTR3B, ADAM11, ADAM22, ADAM23, ADAP1, ADAR, ADD1, ADD2, ADD3, ADGRB1, ADGRB3, ADGRL1, ADGRL3, AFDN, AGAP1, AGAP2, AGAP3, AGER, AGK, AGPAT5, AGRN, AIFM1, AK1, AKAP5, AKAP9, AKR1A1, AKT1, AKT2, ALDH1A1, ALDH1L1, ALDOA, ALDOC, AMPH, ANK1, ANK2, ANK3, ANKS1B, ANXA1, ANXA3, AP1B1, AP2A1, AP2A2, AP2B1, AP2M1, AP2S1, AP3B2, AP3D1, AP3M2, APOO, APP, ARC, ARF4, ARFGAP2, ARFGAP3, ARHGEF2, ARHGEF7, ARHGEF9, ARID3B, ARMC10, ARPC1A, ARPC2, ARPC3, ARPC4, ARPC5L, ARVCF, ASB7, ASTN1, ASTN2, ATAD3A, ATF7IP, ATP1A1, ATP1A2, ATP1A3, ATP1A4, ATP1B1, ATP2A2, ATP2B1, ATP2B2, ATP2B3, ATP2B4, ATP5F1A, ATP5F1B, ATP5F1C, ATP5IF1, ATP5MJ, ATP5MK, ATP6V0A1, ATP6V0D1, ATP6V1A, ATP6V1B2, ATP6V1C1, ATP6V1D, ATP6V1E1, ATP6V1H, ATRX, AVPI1, AZI2, BAG2, BAIAP2, BANF1, BASP1, BAZ1B, BCAN, BCAS1, BCKDK, BCR, BDH1, BIN1, BIRC6, BLNK, BRSK1, BSG, BSN, C1QBP, CACNA1A, CACNA1B, CACNA1C, CACNA1E, CACNA2D1, CACNA2D2, CACNA2D3, CACNB1, CACNB3, CACNG2, CACNG3, CALCOCO1, CALM1, CALML5, CAMK2A, CAMK2B, CAMK2D, CAMK2G, CAMKV, CANX, CAPZA1, CAPZA2, CAPZB, CASK, CASKIN1, CAT, CBLN1, CCNG2, CCNY, CCT2, CCT3, CCT4, CCT5, CCT6A, CCT7, CCT8, CD59, CDC42BPB, CDH10, CDH13, CDH2, CDIPT, CDK5, CDK5R1, CDK5RAP3, CDKL2, CDKL5, CEND1, CEP170B, CFL1, CHCHD3, CHCHD6, CIT, CKAP4, CKAP5, CKB, CKMT1B, CLASP2, CLDN11, CLIP1, CLIP2, CLMN, CLTA, CLTB, CLTC, CLU, CMPK1, CNKSR2, CNNM1, CNP, CNRIP1, CNTFR, CNTN1, CNTN2, CNTNAP1, COMTD1, COPA, COPB2, COPS3, CORO1A, CORO1B, CORO1C, CORO2B, COXFA4, CPEB3, CPNE6, CPT2, CRIPT, CRMP1, CRTAC1, CRYAB, CS, CSNK1A1, CSNK1E, CSNK2A1, CSNK2B, CSPG5, CSRP1, CTNNA1, CTNNA2, CTNNB1, CTNND1, CTNND2, CTTN, CTTNBP2, CUL5, CYB5B, CYC1, CYFIP1, CYFIP2, CYLD, CYP1B1, DAAM1, DAB2IP, DBN1, DBT, DCHS1, DCLK1, DCLK2, DCTN1, DCTN2, DCTN4, DDOST, DDX1, DDX3X, DDX5, DECR1, DES, DGKB, DGKZ, DHRS4, DHRS7B, DIP2B, DIRAS1, DIRAS2, DLAT, DLD, DLG1, DLG2, DLG3, DLG4, DLGAP1, DLGAP2, DLGAP4, DLST, DMD, DMTN, DMXL2, DNAJA1, DNAJA2, DNAJA3, DNAJB2, DNAJB6, DNAJC11, DNAJC6, DNM1, DNM2, DNM3, DOCK3, DOCK7, DPM1, DPP6, DPYSL2, DPYSL4, DPYSL5, DSG1, DSP, DST, DTD1, DTNA, DUSP10, DUSP3, DYNC1H1, DYNC1I1, DYNC1I2, DYNC1LI1, DYNLL1, DYNLL2, EDN2, EEA1, EEF1A1, EEF1A2, EEF1B2, EEF1G, EEF2, EFR3B, EHD3, EHMT2, EIF3D, EIF4A2, EIF4B, EIF4E, ELMO2, EMC2, ENAH, ENDOG, ENO1, ENO2, ENO3, EPB41L1, EPB41L3, EPHA4, EPHB1, EPN2, EPS15L1, ERBIN, ERC1, ERC2, ETFDH, EXOC2, EXOC3, EXOC4, EXOC5, EXOC6B, EXOC7, EXOC8, EXT2, EZR, F2RL1, F2RL3, FABP5, FAM81A, FASN, FBXO2, FBXO31, FBXO41, FES, FGB, FGG, FIBP, FLOT1, FLOT2, FMNL1, FMNL3, FSCN1, FYN, G3BP2, GABARAPL2, GABBR1, GABBR2, GABRA1, GAD1, GAP43, GAPDH, GAS7, GDAP1, GDAP1L1, GDI1, GIPC1, GIT1, GJA1, GJB6, GLS2, GLUD1, GLUL, GMFB, GNAI2, GNAO1, GNAS, GNAZ, GNB1, GNB2, GNB5, GNG12, GOLGA2, GOSR1, GOT2, GPD2, GPHN, GPM6A, GPR158, GPR85, GPRASP2, GPRIN1, GPX4, GRB10, GRB2, GRIA1, GRIA2, GRIA3, GRIA4, GRID2, GRIK2, GRIN1, GRIN2A, GRIN2B, GRIN2D, GRIP1, GRIP2, GRK2, GRM1, GRM3, GRM5, GRM7, GSK3B, GSN, GSTO1, GUCY1A2, GUCY1B1, H1-4, H2AC8, H4C1, HADHA, HADHB, HAPLN1, HAPLN2, HCN2, HELQ, HIP1R, HK1, HNRNPA3, HNRNPH1, HNRNPH2, HNRNPM, HOMER1, HOMER3, HRAS, HSD17B10, HSD17B12, HSD17B4, HSP90AB1, HSP90B1, HSPA12A, HSPA1B, HSPA5, HSPA9, HSPB1, HSPD1, HSPH1, IARS2, ICA1, IDH2, IDH3A, IDH3B, IDH3G, IGSF21, IGSF8, IL1RAPL1, IMMT, IMPA1, INA, INPP4A, IQSEC1, IQSEC2, IQSEC3, ITFG1, ITGAX, ITPR1, ITSN1, JAKMIP2, JUP, KALRN, KCNA2, KCNAB2, KCNJ4, KCNMA1, KCNQ2, KDM3B, KEL, KIAA0408, KIAA1217, KIF2A, KIF5B, KIF5C, KIFAP3, KLC2, KRT24, KRT5, KRT6A, KTN1, L1CAM, LANCL2, LASP1, LCK, LDHA, LDHB, LETM1, LGI1, LIME1, LIN7A, LIN7B, LMNA, LRP1, LRPPRC, LRRC59, LRRC7, LRRTM1, LRRTM2, LRRTM4, LSAMP, LYN, LZTS1, MACF1, MAG, MAGEF1, MAOA, MAP1A, MAP1B, MAP2, MAP2K1, MAP3K12, MAP4, MAP4K4, MAP6, MAPK1, MAPRE2, MAPRE3, MAPT, MARK2, MBP, MCCC1, MCU, MDH2, MECR, MGST3, MIF, MINK1, MLF1, MLF2, MMS19, MOB4, MOG, MOGS, MPC1, MPC2, MPP2, MPP3, MRAS, MRTFB, MT-CO2, MTARC2, MTCH1, MTCH2, MTDH, MTMR14, MTX1, MTX2, MYH10, MYH11, MYH14, MYH9, MYL4, MYL6, MYO18A, MYO1B, MYO1D, MYO5A, MYO5C, MYO6, MYO7B, NAP1L1, NAPA, NAPB, NAPG, NBEA, NCAM1, NCAM2, NCAN, NCDN, NCKAP1, NCKIPSD, NDEL1, NDUFA10, NDUFA8, NDUFA9, NDUFS1, NDUFS2, NDUFS3, NDUFV2, NEBL, NEDD4, NEDD4L, NEFH, NEFL, NEFM, NEGR1, NEO1, NF1, NFASC, NFKBIE, NGEF, NIPSNAP1, NIPSNAP2, NKIRAS1, NLGN1, NLGN2, NLGN3, NME2, NOS1, NPEPPS, NPTN, NPTX1, NRAS, NRGN, NRN1, NRXN1, NRXN3, NSF, NTRK2, NUMBL, OGDH, OGDHL, OGT, OLA1, OLFM1, OLFM2, OMG, OPA1, OPCML, ORC1, ORC2, PABPC1, PACSIN1, PADI2, PAFAH1B1, PALM, PALM2AKAP2, PC, PCBP1, PCCA, PCDHB6, PCLO, PDE10A, PDE11A, PDE2A, PDE4B, PDE4D, PDHA1, PDHB, PDIA6, PDLIM7, PES1, PEX5L, PFKL, PFKM, PFKP, PFN2, PGAM1, PGAM2, PGAM5, PGRMC1, PHACTR1, PHB2, PI4KA, PICALM, PICK1, PIEZO1, PIGK, PIK3CA, PIP4K2A, PIP4K2B, PIP5K1C, PKLR, PKN1, PKP4, PLCB1, PLEC, PLEK, PLEKHA6, PLP1, PLPP3, PLXNA1, PLXNA2, PMCH, POP4, PPFIA2, PPFIA3, PPFIA4, PPIB, PPM1E, PPP1CA, PPP1CB, PPP1CC, PPP1R9A, PPP1R9B, PPP2CA, PPP2R1A, PPP3CA, PRDX1, PRDX2, PRDX6, PRICKLE2, PRKACB, PRKAR1A, PRKAR2A, PRKAR2B, PRKCA, PRKCB, PRKCE, PRKCG, PRKG2, PRNP, PRPH, PRPS1, PRR7, PRRT1, PRUNE2, PSD, PSD3, PSMA4, PSMC3, PSMD1, PSMD10, PSMD14, PSMD2, PSMD8, PTK2B, PTPN11, PTPRD, PTPRF, PTPRS, PTPRZ1, PURA, PURB, PYCR1, PYGB, RAB10, RAB11FIP2, RAB11FIP5, RAB12, RAB3A, RAB5A, RAB8A, RABEP1, RAC1, RAC2, RALA, RANBP9, RAP1A, RAP1GAP, RAPGEF2, RAPGEF4, RASAL2, RASGRF2, RELCH, REV3L, RGS17, RGS6, RGS7, RGS8, RHOG, RHOT1, RIMBP2, RIMS1, RIMS2, RIOX2, RMDN3, RNF144A, ROCK2, RP2, RPL10, RPL10A, RPL11, RPL12, RPL13, RPL14, RPL17, RPL18, RPL19, RPL22, RPL23, RPL23A, RPL24, RPL27, RPL3, RPL30, RPL31, RPL36, RPL38, RPL4, RPL5, RPL6, RPL7, RPL7A, RPL8, RPL9, RPLP0, RPLP1, RPN1, RPN2, RPS10, RPS12, RPS13, RPS14, RPS15, RPS16, RPS17, RPS18, RPS19, RPS2, RPS21, RPS25, RPS27, RPS27A, RPS27L, RPS28, RPS3, RPS3A, RPS4X, RPS5, RPS6, RPS6KA3, RPS6KB1, RPS7, RPS8, RPS9, RPSA, RRM1, RTN1, RTN3, RTN4, RYR2, S100A4, S100A9, S100B, S1PR1, SAE1, SBF1, SBF2, SCAI, SCFD1, SCN2A, SCN4A, SEC22B, SEC23A, SEPTIN11, SEPTIN3, SEPTIN4, SEPTIN5, SEPTIN6, SEPTIN7, SEPTIN8, SEPTIN9, SERPINA3, SFN, SFPQ, SFXN1, SFXN3, SFXN5, SGIP1, SH3BGRL2, SH3KBP1, SHANK1, SHANK2, SHANK3, SHARPIN, SHC1, SIPA1L1, SLC12A5, SLC17A7, SLC1A2, SLC25A1, SLC25A11, SLC25A12, SLC25A13, SLC25A22, SLC25A3, SLC25A31, SLC25A4, SLC25A5, SLC30A3, SLC4A10, SLC4A3, SLC4A4, SLC8A2, SMARCA1, SMC3, SNAP25, SNAP47, SNAP91, SNCA, SND1, SNX3, SOD2, SORBS1, SORBS2, SOS1, SOX7, SPATA2L, SPECC1, SPTBN1, SRC, SRCIN1, SRI, SRR, SSR1, ST14, STAT1, STC1, STK39, STOML2, STRIP2, STRN, STRN4, STUB1, STX12, STX1A, STX1B, STX7, STXBP1, STXBP5, SUCLA2, SUCLG1, SUMO2, SV2A, SYCP1, SYN1, SYN2, SYN3, SYNE1, SYNGAP1, SYNGR1, SYNGR3, SYNJ1, SYNJ2, SYNPO, SYP, SYT1, SYT2, SYT3, SYT5, SYT7, TAGLN3, TANC2, TBK1, TCP1, TENM4, TEX9, TFAM, THY1, TJAP1, TJP1, TJP2, TKT, TM7SF2, TMED3, TMEM132B, TMEM33, TMOD1, TMOD2, TNC, TNIK, TNR, TOMM70, TPD52L1, TPI1, TPM1, TPM2, TPM3, TPPP, TPT1, TRAF3, TRIM3, TRIM32, TRIM37, TRIM9, TRIO, TSC1, TTC7B, TTYH1, TUBA1A, TUBB4B, TUBB6, UBA52, UBB, UBE2V1, UBR4, UCHL1, UNC13A, UNC13C, UQCRC1, UQCRC2, USP5, VAMP2, VAPA, VAPB, VAV2, VCAN, VCP, VCPIP1, VDAC1, VDAC2, VDAC3, VGF, VIM, VPS16, VPS26A, VPS28, VPS29, VPS33A, VPS35, VPS41, VPS45, VTI1B, WASF1, WDR1, WDR37, WDR47, WDR6, WDR7, WDR89, WIF1, XRCC1, YES1, YWHAB, YWHAE, YWHAG, YWHAH, YWHAQ, YWHAZ, ZNF451, ZWINT

Column: 12035_2025_4900_MOESM1_ESM.xlsx-SFARI_Genes_08-19-2024-SFARI_Genes_08-19-2024
Genes (1180): ABAT, ABCA10, ABCA13, ABCA2, ABCA7, ABCE1, ABL2, ACE, ACHE, ACTB, ACTL6B, ACTN4, ACY1, ADA, ADCY3, ADCY5, ADGRL1, ADK, ADNP, ADORA2A, ADORA3, ADRB2, ADSL, ADSS2, AFF2, AGAP1, AGAP2, AGAP5, AGBL4, AGMO, AGTR2, AHDC1, AHI1, AHNAK, AKAP9, ALDH1A3, ALDH1L1, ALDH5A1, ALG6, AMPD1, AMT, ANK2, ANK3, ANKRD11, ANKRD17, ANKS1B, ANP32A, ANXA1, AP1S2, AP2M1, AP2S1, APBA2, APBB1, APH1A, AR, ARF3, ARHGAP11B, ARHGAP32, ARHGAP5, ARHGEF10, ARHGEF2, ARHGEF9, ARID1B, ARID2, ARNT2, ARX, ASAP2, ASB14, ASH1L, ASMT, ASPM, ASTN2, ASXL3, ATP10A, ATP1A1, ATP1A3, ATP2B1, ATP2B2, ATP6V0A2, ATRX, AUTS2, AVPR1A, AVPR1B, AZGP1, BACE1, BAIAP2L1, BAZ2B, BBS4, BCAS1, BCKDK, BCL11A, BCL11B, BCORL1, BICDL1, BICRA, BIRC6, BRAF, BRCA2, BRD4, BRINP3, BRSK2, BRWD3, BST1, BTAF1, BTRC, C12orf57, C15orf62, C4B, CA6, CACNA1A, CACNA1B, CACNA1C, CACNA1D, CACNA1E, CACNA1F, CACNA1G, CACNA1H, CACNA1I, CACNA2D1, CACNA2D3, CACNB1, CACNB2, CACNG2, CADM1, CADM2, CADPS, CADPS2, CAMK2A, CAMK2B, CAMK2D, CAMK4, CAMTA2, CAPN12, CAPRIN1, CARD11, CASK, CASKIN1, CASZ1, CAT, CBX1, CC2D1A, CCDC88C, CCDC91, CCIN, CCNG1, CCNK, CCSER1, CCT4, CD276, CD38, CD99L2, CDC42BPB, CDH10, CDH11, CDH13, CDH2, CDH22, CDH8, CDH9, CDK13, CDK16, CDK19, CDK5RAP2, CDK8, CDKL5, CDON, CECR2, CELF2, CELF4, CELF6, CEP135, CEP290, CEP41, CERT1, CGNL1, CHAMP1, CHD1, CHD2, CHD3, CHD7, CHD8, CHD9, CHKB, CHM, CHMP1A, CHRM3, CHRNA7, CHRNB3, CHST2, CIB2, CIC, CLASP1, CLCN4, CLIP2, CLN8, CLTCL1, CMIP, CMPK2, CNGB3, CNKSR2, CNOT1, CNOT3, CNR1, CNTN3, CNTN4, CNTN5, CNTN6, CNTNAP2, CNTNAP3, CNTNAP4, CNTNAP5, COL28A1, CORO1A, CPEB4, CPSF7, CPT2, CPZ, CREBBP, CSDE1, CSMD1, CSMD2, CSMD3, CSNK1E, CSNK1G1, CSNK2A1, CSNK2B, CTCF, CTNNA2, CTNNA3, CTNNB1, CTNND2, CTR9, CTTNBP2, CUL3, CUL4B, CUL7, CUX1, CUX2, CX3CR1, CYFIP1, CYLC2, CYP11B1, CYP27A1, DAGLA, DAPP1, DCC, DDC, DDHD2, DDX23, DDX3X, DDX53, DEAF1, DENR, DEPDC5, DGKI, DHCR7, DHX30, DHX9, DIP2A, DIP2C, DIPK2A, DISC1, DIXDC1, DLG1, DLG2, DLG4, DLGAP1, DLGAP2, DLGAP3, DLL1, DLX2, DLX3, DLX6, DMD, DMPK, DMWD, DMXL2, DNAH10, DNAH17, DNAH3, DNER, DNM1, DNMT3A, DOCK1, DOCK4, DOCK8, DOLK, DPP10, DPP3, DPP4, DPP6, DPYD, DPYSL2, DPYSL3, DRD1, DRD2, DRD3, DSCAM, DST, DUSP15, DVL3, DYDC1, DYDC2, DYNC1H1, DYRK1A, EBF3, ECPAS, EEF1A2, EFR3A, EGR3, EHMT1, EIF3G, EIF4E, EIF4G1, EIF5A, ELAVL2, ELAVL3, ELOVL2, ELP2, ELP4, EMSY, EN2, ENPP1, EP300, EP400, EPC2, EPHA1, EPHB1, EPHB2, EPPK1, ERBIN, ERG, ERMN, ESR2, ESRRB, ETFB, EXOC3, EXOC5, EXOC6, EXOC6B, EXT1, FABP4, FABP5, FAM47A, FAN1, FAT1, FBN1, FBRSL1, FBXL13, FBXO11, FBXO33, FBXO40, FCRL6, FEZF2, FGA, FGF13, FGF14, FGFR1, FHIT, FLNA, FMR1, FOXG1, FOXP1, FOXP2, FRG1, FRK, FRMD5, FRMPD4, FRYL, FXN, G3BP2, GABBR2, GABRA3, GABRA4, GABRB2, GABRB3, GABRG2, GABRG3, GALNT10, GALNT13, GALNT14, GALNT2, GALNT8, GAS2, GATM, GBE1, GDA, GFAP, GGNBP2, GIGYF1, GIGYF2, GLIS1, GLO1, GLRA2, GNAI1, GNAS, GNB1L, GNB2, GPC4, GPC5, GPC6, GPD2, GPHN, GPR37, GPR85, GPX1, GRB10, GRIA1, GRIA2, GRIA3, GRID1, GRID2, GRID2IP, GRIK2, GRIK3, GRIK4, GRIK5, GRIN1, GRIN2A, GRIN2B, GRIP1, GRK4, GRM5, GRM7, GSTM1, GTF2I, GUCY1A2, H1-4, H2BC11, H4C11, H4C3, H4C5, HACE1, HCFC1, HCN1, HDAC4, HDAC8, HDLBP, HECTD4, HECW2, HEPACAM, HERC1, HERC2, HIVEP2, HIVEP3, HLA-A, HLA-B, HLA-DPB1, HLA-DRB1, HLA-G, HMGN1, HNRNPD, HNRNPF, HNRNPH2, HNRNPK, HNRNPR, HNRNPU, HNRNPUL2, HOMER1, HOXA1, HRAS, HS3ST5, HSD11B1, HTR1B, HTR3A, HTR3C, HUWE1, HYDIN, ICA1, IGF1, IKZF1, IL1R2, IL1RAPL1, IL1RAPL2, ILF2, IMMP2L, INPP1, INTS1, INTS6, IQGAP3, IQSEC2, IRF2BPL, IRX5, ITGA8, ITGB3, ITPR1, ITSN1, JARID2, JMJD1C, KANK1, KANSL1, KAT2B, KAT6A, KAT6B, KATNAL1, KATNAL2, KCNA2, KCNA3, KCNB1, KCNC1, KCNC2, KCND2, KCND3, KCNH1, KCNH5, KCNJ10, KCNJ15, KCNK7, KCNMA1, KCNQ2, KCNQ3, KCNS3, KCTD13, KDM1B, KDM2A, KDM2B, KDM3A, KDM3B, KDM4B, KDM4C, KDM5A, KDM5B, KDM5C, KDM6A, KDM6B, KHDRBS2, KIAA0232, KIAA1586, KIF13B, KIF14, KIF1A, KIF5C, KIRREL3, KIZ, KLF16, KLF7, KLHL20, KMT2A, KMT2C, KMT2E, KMT5B, KNG1, KPTN, KRR1, KRT26, LAMA1, LAMB1, LAS1L, LDB1, LDLR, LEMD3, LEO1, LEP, LHX2, LILRB2, LIN7B, LMTK3, LMX1B, LNPK, LRBA, LRFN2, LRFN5, LRP1, LRP2, LRRC1, LRRC4, LRRC4C, LZTR1, LZTS2, MACF1, MACROD2, MAGEC3, MAGEL2, MAOA, MAOB, MAP1A, MAP1B, MAP4K1, MAP4K4, MAPK3, MAPK8IP1, MAPT, MARK1, MARK2, MAST3, MBD1, MBD3, MBD4, MBD5, MBD6, MBOAT7, MCM4, MCM6, MCPH1, MDGA2, MECP2, MED12L, MED13, MED13L, MED23, MEF2C, MEGF10, MEGF11, MEIS2, MEMO1, MET, METTL26, MFRP, MIB1, MINK1, MKX, MLANA, MNT, MRTFB, MSANTD2, MSL2, MSL3, MSR1, MSRA, MSX2, MTF1, MTHFR, MTOR, MTSS2, MUC12, MUC4, MYCBP2, MYH10, MYH4, MYH9, MYLK, MYO16, MYO1E, MYO5A, MYO5C, MYO9B, MYOCD, MYT1L, NAA10, NAA15, NAALADL2, NACC1, NASP, NAV2, NAV3, NBEA, NCAPH2, NCKAP1, NCKAP5, NCOA1, NCOR1, NDUFA5, NEDD4, NEGR1, NEO1, NEXMIF, NF1, NFE2L3, NFIA, NFIB, NFIX, NINL, NIPA1, NIPA2, NIPBL, NKX2-2, NLGN1, NLGN2, NLGN3, NLGN4X, NLGN4Y, NOTCH1, NOVA2, NPAS2, NPFFR2, NPTN, NR1D1, NR2F1, NR3C2, NR4A2, NRCAM, NRP2, NRXN1, NRXN2, NRXN3, NSD1, NSD2, NSMCE3, NTNG1, NTNG2, NTRK1, NTRK2, NTRK3, NUAK1, NUDCD2, NUP133, NUP155, NXF1, NXPH1, OCRL, OFD1, OPHN1, OR1C1, OR2M4, OR2T10, OR52M1, OTUD7A, OTX1, OXT, OXTR, P2RX5, P4HA2, PABPC1, PACS1, PACS2, PAFAH1B2, PAH, PAK1, PAK2, PAPOLG, PARD3B, PATJ, PAX5, PAX6, PBX1, PC, PCCA, PCCB, PCDH10, PCDH11X, PCDH15, PCDH19, PCDH9, PCDHA1, PCDHA10, PCDHA11, PCDHA12, PCDHA13, PCDHA2, PCDHA3, PCDHA4, PCDHA5, PCDHA6, PCDHA7, PCDHA8, PCDHA9, PCDHAC1, PCDHAC2, PCLO, PCM1, PDCD1, PDE1C, PDE3B, PDHA1, PDK2, PDZD8, PEBP4, PER1, PER2, PEX7, PHB1, PHF12, PHF14, PHF2, PHF21A, PHF3, PHF7, PHF8, PHIP, PHLPP1, PHRF1, PIK3CA, PIK3CG, PIK3R2, PITX1, PJA1, PLAA, PLAUR, PLCB1, PLCD4, PLEKHA8, PLN, PLPPR4, PLXNA3, PLXNA4, PLXNB1, PNPLA7, POGZ, POLA2, POLR2A, POLR3A, POMGNT1, POMT1, PON1, POT1, POU3F3, PPFIA1, PPFIA3, PPM1D, PPP1R1B, PPP1R9B, PPP2CA, PPP2R1B, PPP2R5D, PPP3CA, PPP5C, PREX1, PRICKLE1, PRICKLE2, PRKAR1B, PRKCA, PRKCB, PRKD1, PRKD2, PRKDC, PRKN, PRODH, PRPF19, PRPF39, PRPF8, PRR12, PRR14L, PRUNE2, PSD3, PSMC5, PSMD11, PSMD12, PSMD6, PTBP2, PTCHD1, PTDSS1, PTEN, PTGS2, PTK7, PTPN11, PTPN4, PTPRB, PTPRC, PTPRD, PTPRT, PXDN, PYHIN1, QRICH1, RAB11FIP5, RAB2A, RAB39B, RAB43, RAC1, RAD21, RAD21L1, RAI1, RALA, RALGAPB, RANBP17, RAP1A, RAPGEF4, RASSF5, RBBP5, RBFOX1, RBM27, REEP3, RELN, RERE, RFX3, RFX4, RFX7, RGS7, RHEB, RHOXF1, RIMS1, RIMS2, RIMS3, RIT2, RLIM, RNF135, RNF25, RNF38, ROBO2, RORA, RORB, RPH3A, RPL10, RPS6KA2, RPS6KA3, RSRC1, RUNX1T1, SACS, SAE1, SAMD11, SASH1, SATB1, SATB2, SBF1, SCAF1, SCAF4, SCFD2, SCGN, SCN1A, SCN2A, SCN3A, SCN4A, SCN8A, SCN9A, SCP2, SDC2, SEMA5A, SENP1, SENP6, SERPINE1, SET, SETBP1, SETD1A, SETD1B, SETD2, SETD5, SETDB1, SETDB2, SEZ6L2, SF3B1, SGSH, SGSM3, SH3RF1, SH3RF3, SHANK1, SHANK2, SHANK3, SHOX, SIK1, SIN3A, SIN3B, SKI, SLC12A5, SLC1A1, SLC1A2, SLC22A15, SLC22A9, SLC23A1, SLC24A2, SLC25A12, SLC25A27, SLC25A39, SLC27A4, SLC29A4, SLC35B1, SLC35G1, SLC38A10, SLC45A1, SLC4A10, SLC6A1, SLC6A3, SLC6A4, SLC6A8, SLC7A3, SLC7A5, SLC7A7, SLC9A1, SLC9A6, SLC9A9, SLCO1B3, SLFN5, SLITRK2, SLITRK5, SMAD4, SMAP2, SMARCA2, SMARCA4, SMARCC2, SMC1A, SMC3, SMG6, SMURF1, SNAP25, SNCAIP, SND1, SNTG2, SNX14, SNX5, SOD1, SON, SORCS3, SOS2, SOX5, SOX6, SPARCL1, SPAST, SPEN, SPP2, SPRY2, SPTBN1, SRCAP, SRGAP3, SRPRA, SRRM2, SRSF1, SRSF11, SSR4, SSRP1, ST7, ST8SIA2, STAG1, STK39, STX1A, STXBP1, STXBP5, STYK1, SUPT16H, SYAP1, SYBU, SYCE1, SYN1, SYN2, SYNCRIP, SYNE1, SYNGAP1, SYNJ1, SYP, SYT1, SYT17, TAF1, TAF1C, TAF4, TAF6, TANC2, TAOK1, TAOK2, TBC1D23, TBC1D31, TBC1D5, TBCEL, TBCK, TBL1X, TBL1XR1, TBR1, TBX1, TBX22, TCEAL1, TCF20, TCF4, TCF7L2, TDO2, TECTA, TEK, TERB2, TERF2, TET2, TET3, TFB2M, TFE3, TGM1, THBS1, THRA, TLE3, TLK2, TM4SF19, TM4SF20, TM9SF4, TMEM134, TMEM39B, TMLHE, TNPO3, TNRC6B, TNRC6C, TNS2, TOP2B, TOP3B, TPO, TRAF7, TRAPPC2L, TRAPPC6B, TRAPPC9, TRIM23, TRIM32, TRIM33, TRIM8, TRIO, TRIP12, TRPC4, TRPC5, TRPC6, TRPM1, TRPM3, TRPM6, TRRAP, TSC1, TSC2, TSHZ1, TSHZ3, TSLIG3C, TSPAN17, TSPAN4, TSPAN7, TSPOAP1, TSPYL2, TTI2, TTN, TUBGCP5, U2AF2, UBAP2L, UBE2H, UBE3A, UBE3C, UBN2, UBR1, UBR5, UIMC1, UNC13A, UNC5D, UNC79, UNC80, UPF2, UPF3B, USH2A, USP15, USP27X, USP30, USP45, USP7, USP9X, USP9Y, VAMP2, VASH1, VCP, VDR, VEZF1, VIL1, VPS13B, VPS54, VSIG4, VWA7, WAC, WASF1, WDFY3, WDFY4, WDR26, WDR37, WDR5, WNK3, WNT1, WWOX, WWP1, XPC, XPO1, XRCC6, YEATS2, YTHDC2, YWHAE, YWHAG, YWHAZ, YY1, ZBTB16, ZBTB18, ZBTB20, ZBTB21, ZBTB47, ZBTB7A, ZC3H11A, ZC3H4, ZFHX3, ZFX, ZFYVE26, ZMIZ1, ZMYM2, ZMYM3, ZMYND11, ZMYND8, ZNF18, ZNF292, ZNF385B, ZNF462, ZNF517, ZNF548, ZNF559, ZNF626, ZNF711, ZNF713, ZNF774, ZNF804A, ZNF827, ZSWIM6, ZWILCH
